Gene lists read by software from the paper's tables and supplementary files (Rummagene). Names were converted to human gene symbols, whatever the organism studied; row order is not kept.

Genes (645): FAM171B, CPEB2, SYT1, LASP1NB, CCDC146, BFSP1, DTX3, SLC25A48, MSMO1, IRF7, SQSTM1, PLAAT4, TRIB1, TP53INP1, CCND1, ABLIM3, DNAH7, LGALS8, BMERB1, TTLL1, ZNF571, WFIKKN1, KRT75, VN1R1, TMEM266, FHIT, FABP6, UGT2B15, LYG1, ZNF404, NCKAP5, CASQ1, RSPH1, LATS2, ZNF154, SGK1, ORAI3, INO80C, KCNN1, DNAH6, TOMM7, ZNF585A, DNAJB9, BEST4, HLA-DMA, CNTNAP4, IRAK2, C1orf54, PDK4, TMEM220, FOSL2, SLC45A4, EDARADD, IL12RB2, TMEM91, PUS10, SYT17, ATOSA, CHAC1, TXNIP, TAF7L, ABCC2, ZNF585B, DIPK2B, CYP1A1, SLC2A4, MCF2L2, CLP1, KDM1B, NABP1, NMNAT2, CDKL2, NPIPB6, SLC4A10, NAP1L2, ZEB1, HMGCS2, SPATA31G1, SDC4, CTSO, CUBN, TPBG, GABARAPL1, ZNF416, CFAP96, TMSB4X, LRIT3, JAM2, TSHZ2, DNAJC28, CXCR5, TRAPPC14, ASL, CLIP4, FCRLB, VCX3B, TNFRSF10D, CACFD1, PGPEP1, CTSA, ANKRD1, CXCL10, TMCC3, RMDN2, B9D2, PAK1, MDH1B, TPM2, RSPO1, ZNF546, CNN3, NCR3LG1, SERINC1, SLC22A14, H4C11, TTC1, AKR1C2, TAF13, ADPRM, ADAM32, ZFAND2B, PHKG1, VAMP5, IYD, ANGPT2, RAB40A, IKZF2, GUCA1B, MAP1B, CRYM, UGT2B11, ABCG2, TYW1B, PAPSS2, CATSPERB, ETNPPL, GCNA, MAGEA2, DEPTOR, ACAD8, DUSP10, HMOX1, MED12L, H2AC19, TBX10, DYNLRB2, SLC13A3, SP140L, TCIM, ZNF284, FBXW10B, DUSP1, FAAH2, MUC5AC, GBP2, IFIT1, VCX, CREBRF, ME1, LAMB3, PTGDR2, H3C6, SPOCK2, FAM20A, SERTAD1, FBN1, PLAC8L1, AHRR, PRKG2, MUC6, GRB14, TSPEAR, CLYBL, CXCL8, GLYCTK, UGT2B28, AMIGO2, TMEM236, VWA5A, IKBKE, PPAN-P2RY11, COLEC12, MAPT, PLGLB2, ABCC5, ZNF502, CPM, PLEKHB2, CLEC18B, CHST2, CYP2S1, ZBBX, OVGP1, MB21D2, SLC1A3, KLHL28, CRYAB, DCAF4L1, DDIT3, CLEC18A, SMPDL3B, ALDH8A1, MTHFR, UPB1, IFIT3, AMPD3, TNIK, POGLUT3, RCAN2, TRPS1, SLC8A2, TFB2M, OAS1, RPL17-C18orf32, C1S, MPZ, BCO2, IL20RB, FAM217B, TMPRSS13, ARID3A, TOM1, SLC7A11, CPEB3, FGF18, SAT1, TAPBPL, DISC1, LPCAT2, PGM2L1, LMO7, PIN4, BTD, TMPRSS11E, NNAT, N4BP2L1, TMEM59L, SUSD4, SPDYA, UNC79, HEATR9, C1QTNF9B, FBXO8, KLHL24, SERPINB8, ADSS1, SLC25A18, IFI27, PEX11B, CDRT4, TMEM92, MMP12, SEMA7A, GPRC5A, FAM227B, PNRC1, APOF, CAMK1D, CALCOCO1, NPY1R, BICDL1, PPP2R5B, FRK, SGPL1, RELB, PKHD1L1, LIPT1, RNF144B, OXSM, TCP11L2, HEPH, ARHGEF3, NOS3, ZNF300, LAMC2, RIPOR3, BLNK, GJB2, IL9R, SLC9A9, NPC1, NME2, ATP8B3, FOS, LRTM3, SLC45A2, RPS29, TMEM40, CD163L1, BACE2, LRRIQ1, H4C16, GPR137B, GPD1, ZGLP1, SH3BGRL2, ARRDC3, IGBP1, GAGE2C, IQUB, TMEM102, SYTL4, PDE4C, AVIL, TP53I3, MAGEC2, UCN, H4C5, ZNF671, C1orf53, AKR1C3, NR1D2, H3-5, DDR2, ATXN1, FIG4, SCARF1, HLA-DQB1, MAP1LC3B2, BTBD16, ZNF274, MSTN, LRRN3, TXNRD1, AOC3, FMO5, P4HA3, BNIPL, IPCEF1, OPTN, FXYD3, SIPA1L2, TRIM6, NEB, KDM8, FGD3, PRDX1, TXK, SLC38A2, CTSK, PIK3IP1, WDR37, ACSM1, TMPRSS2, LYPD3, LIPH, TBKBP1, ADCY5, TMEM154, RDH11, CYP2E1, NEFL, RASD1, VPS50, ARHGAP29, ADAMTS17, MBOAT4, JARID2, FTL, HSD17B11, IGFBP3, ZNF223, H2BC12L, TBC1D13, PARD3, LSMEM1, CDKN1A, CCK, SLC30A1, BTNL9, NCKAP5L, MUC5B, PIP4K2C, DTNA, EOMES, SRPK3, C1orf162, EFNB3, ADORA2A, BAMBI, ACSL5, GPNMB, PEX7, OASL, GDF15, AP5Z1, SPIB, STX19, TRANK1, TENT5A, NEU1, SLC25A16, H1-4, GABARAP, VIM, ZACN, FGF13, KCNJ14, GJB1, ZFYVE1, FMO2, SLC3A2, JUN, TTC23L, NAT2, SLC5A1, SLC30A2, S100P, KDM5B, ZNF836, PPP3R2, SLC6A9, ATOSB, CEMIP2, SAXO2, NSF, MXI1, PEAR1, EID3, ST3GAL1, CCDC83, ITGA1, ZNF277, CYP1A2, CORO7-PAM16, TNFRSF12A, RIPK4, DIO3, SLC38A7, CD55, DEPP1, RINL, IFIT2, NR6A1, ATF3, ZNF10, NFIL3, HBA1, EDEM3, HTR2C, ZSCAN9, BDH2, OSGIN1, NLRC4, NPAS1, KPNA5, RSPH10B, UGT1A8, UGT1A1, UGT1A6, ENC1, BEX5, SHLD1, RAB30, TFCP2L1, OTUB2, PBXIP1, ZNF222, DNAJC12, PELI2, LPXN, PLK2, PFKFB2, ZNF365, ADAT2, MOSPD2, YPEL2, PHEX, KCNE4, MAFF, VSTM2A, HSD17B14, IMPG2, GPR68, GADD45A, GSTA1, NECTIN4, CCL20, CLIC2, HBP1, NATD1, MEF2C, ATP8A1, TESK2, CC2D2A, SPATA1, TBC1D4, RANBP6, KRT6C, ADD3, BICDL2, CREB5, SLC5A11, NPIPB9, ZNF549, FOXD4L3, ZFYVE26, PLCG2, TIAM2, AMY2B, RAB4B, TPTE, AKR1B1, ADGRF4, ENPP3, ZNF570, ZNF350, CHN1, CD300C, G6PD, BEST1, TLE4, GAB2, SPATA6L, FAM229B, NEURL3, ABTB1, YBEY, HSPB8, MIP, ZNF641, FOXD4, PHOSPHO1, ZNF419, RHEBL1, DCAF13, NNMT, FOXD4L4, CYSTM1, CD33, ITGA3, HMGCS1, MKRN2OS, NCEH1, PRKCH, GRIK2, CCDC91, SEMA6A, PSORS1C1, GCM1, GTF2B, ITPR1, H2BC5, RPL10L, TP53INP2, CORIN, FLVCR2, EDN1, COLQ, FDFT1, ABCA9, HPSE2, GLMP, APOA5, ACER2, COL16A1, HOXA1, GARIN1B, PLXNA2, AKR1B10, DOCK4, H4C8, PPP1R15A, ANKRD29, PDZK1, CECR2, TSC22D1, TCP10L, SACK1G, PIP, ZNF418, TMEM81, CCDC28A, ARG2, DHRS3, KCNN2, BIRC3, ABCA1, LRRC39, LRP4, CFAP70, CABP4, PTGR1, NSUN3, GMCL2, GALNT4, BCAS1, ZNF516, SPARCL1, AOC2, NR1D1, SLC38A9, H2BC21, RAET1L, SV2C, TBX15, RPP40, MMP13, BCL2L15, AGBL3, COQ10B, PRICKLE2, ENO4, PGM5, TNFSF15, CYB561D1, CABYR, RIGI, FBXO32, TNFAIP3, TMEM88, CCL5, SAMD12, PTPRB, PRKN, TSPYL2, SP110, GSN, CDKN2B, TMC4, XDH, ELF3, TECTA, KLF7, NQO1, AKR1C1, PARP6, ZNF600, STRC, PATE3, SLC2A12, GRAMD1C, TAS2R5, SP100, GAN, LIG4, FMO4, VANGL2, PYCARD, PLA2G4C, IRF1, AGT, FGF11, FTH1, CHST11
Column: supp_gr.228809.117_Supplemental_Table_S4.xlsx-Table_S4A-Supplemental_Table_S4A_Differentially_expressed_genes_upon_ZFX_Knock_down_in_C42B
Caption: Supplemental Material

Genes (1005): TERT, APBA2, UBE2L6, SMARCD3, GSC, INPP5E, FZD8, TICRR, DEFB132, SMAD4, RELT, MTCL2, SIX2, WDR83, MNX1, PRKAR2B, TUSC1, ZNF704, RNF8, WDR76, TOP2B, RAD54B, KIFC1, DLX3, CTSZ, FBXW4, KATNBL1, ENTREP3, PKNOX2, CCDC34, KIAA0825, DHFR, ESCO2, GABBR1, PEX10, CEP85L, SORT1, SIRPA, DDI2, ZFX, AMIGO1, STOX1, MFSD2A, SIMC1, NFYB, SYNGR1, PDIA4, SP5, ACOX2, TUB, YEATS4, PHF10, MYH9, EMILIN1, CHTF18, MAGEF1, ZNF658, B4GALT6, AKT1, PLXND1, CKAP2L, PAG1, DGKE, POLA2, RRM2, KIF2C, NCK2, RAPGEF1, MAVS, CUEDC1, SIGMAR1, RIPOR1, OGFR, MEX3D, IL20RA, MVB12B, TMCC2, ANKRD65, NT5M, HEY1, KCNIP3, GRIP1, FAM149A, CDC27, RIMBP3C, BMAL2, DOCK7, POLE, ICMT, EPOP, CENPA, LIG3, ARAP3, SEMA3F, KCNQ1, GPD2, EXT2, PHF2, KIF26A, RPIA, MESP2, RAVER2, SRRM3, SLC9B2, CORO1A, DERL3, MAML1, HUNK, CYP4F12, RBPMS2, HSPA12A, SELENON, TXNDC12, XPA, ACOT7, MAD2L1, NPTX2, MSH5, MDGA1, PIGZ, HOXA3, CRTC3, ARC, ARHGEF4, MORC4, PGLYRP2, GOLM2, ADCY3, SLC51B, ESPL1, BDH1, TBXA2R, CADM4, CHAF1B, SSH1, EPHB6, TTC16, RGPD2, NIPSNAP2, LONRF2, ZNF354C, EPHB3, PELI3, COCH, CDH19, VEPH1, TM6SF1, MCMBP, ACSBG1, PYGO1, AS3MT, MESP1, DDHD2, LARGE1, ADGRA2, MAN2A2, MAST2, FOXJ2, SYCP2, PLCB3, SPINDOC, SOX6, UBAC1, BRICD5, NWD1, TMEM229B, ZNF71, FBXO6, FOXM1, EGLN1, BORA, KCTD18, NAA60, LIMS1, ACAP1, EN2, ARHGAP33, APPL1, PHLPP2, ULK2, SLC16A6, HOXA5, SERTAD4, LYRM9, GNB1L, GLTPD2, CPD, RAB11FIP2, ACTA2, THBS2, LDB3, ZMYND11, OPLAH, SACK1D, BTC, SLIT1, RAB36, ADGRV1, BCAS4, PCGF5, POGLUT2, GPR180, PFKFB1, LOXL1, PHTF1, MND1, HRCT1, P2RX7, MRPL45, CD59, POPDC1, SLC4A3, TCAF1, ID1, RNF167, PTBP3, MAP3K21, ABCB10, SRI, B3GLCT, PCDHGC3, DENND1B, TMSB15B, LRRC73, EEA1, CHST15, EPHB2, SNX10, SLC1A4, ZFP82, TNFRSF18, ARHGAP21, RALGPS2, FRMPD2, MSANTD3, DZIP1, NCS1, STAT5B, EPN3, VAX1, NCAPH, BPNT2, TEAD3, GINS2, CASP6, MOB1A, KIF20B, KIAA0753, TXNRD3, NEK2, R3HDM2, PRR11, GJC1, MTERF2, HAUS8, GREB1L, CRTAP, APLP1, EEF1AKMT1, DIPK1B, C4orf46, ZNRF2, SLC16A3, GJB6, ST3GAL4, EIF2AK4, PKN3, SCARA3, THAP7, IFFO2, NUSAP1, FADS1, SYCE2, MICAL2, ME2, DRP2, LONRF1, CYP2C19, S1PR3, RNF141, SPATC1, FAM124A, GAS1, ODAM, ANKS6, OAT, MELTF, BLM, CXCL13, CUX2, KCNG1, TUBG1, PPP4R1, GNAZ, INVS, MATCAP2, THAP3, CDC20, PCNX1, HSF2, PDCD7, NAE1, CEP250, AMER1, SRR, ASAP2, TIGD3, PCSK6, POMGNT1, CKAP2, PLK1, B4GALT5, SF3B1, ELOVL6, DYNLT2B, LRRC10B, ADGRA3, SP6, MTDH, BACE1, KDM3B, PPP2R2C, PLAUR, DDR1, LRP5, FAM131C, FSCN2, EXTL3, ZYG11B, NSD2, TNFSF10, ZNF835, NEK4, ARHGEF25, KLHDC9, SOCS6, SPC25, CTSL, SHCBP1, PXK, IDS, WWC2, MOCOS, RARRES2, SLC16A14, RHBG, MDC1, CHST14, FUT5, RFXAP, FHOD3, ITPKA, ZNF275, SMAD6, PARD3B, TNFRSF11A, DIAPH3, BIVM, PDE6D, IRX2, C17orf67, ANKRD52, KIAA1549, PRAC1, FGFRL1, CCDC92, ARMCX4, SLC23A1, NEDD1, HTRA1, KCNQ2, RAI14, SACK1A, QSER1, SAPCD2, FOXF2, MAJIN, CKAP5, GOLGA8Q, RTL5, FAM89A, ZC2HC1C, SLC49A4, SMAD3, FANCG, DLX2, CCSAP, RHNO1, CTDSPL2, PPP2R3B, ORC6, DUSP9, SDC3, BEAN1, ADCK2, MKI67, MTURN, PIF1, RDH5, MAPK9, TYSND1, TMEM214, FEV, CCSER2, KCNAB2, LARP6, AMFR, PPP1R3E, KIF15, CDPF1, LMNB1, SNX9, ZNF337, IFIT5, ARL2BP, MDK, PHF7, SEMA4F, BRIP1, CMPK2, HOXA6, CEP55, CEP135, ZBED8, EEIG2, IRF5, TSHZ1, FAM32A, ZNF362, CYP4Z1, TMEM100, GPSM2, HMX1, DAPK1, H4C3, HDGFL3, MSX1, NDN, EVC, AP5B1, CCNA2, TCP11L1, PSRC1, TCTN2, ASPNAT, MAGI2, AK3, TMEM37, GALNT16, PTGS1, NEMP2, CLIP2, MCM10, CIT, ZNF236, KLHL42, GNB3, AUNIP, DTX4, POLQ, PIMREG, ANO6, CRYL1, KCNH2, PKDCC, EXOC5, TSPAN33, DDX60, GRK6, HDAC11, PABPC5, ADCY1, CTNNBIP1, CABLES2, GPR153, ITPRIPL2, LMNTD2, NNT, E2F7, NBPF3, ZC3H7B, CCP110, FAM186B, NUAK2, CCDC9B, NAGA, ADAM28, PLXNA1, BRI3BP, CPAP, STRIP2, DEPDC1, OSCP1, PRNP, OTUD1, CTNNAL1, NPIPA1, CITED4, CFAP221, HACE1, TSPAN3, HNF4G, LRRC32, AURKB, SERAC1, GPR157, TMOD2, PLA2G4D, SLC36A4, ZNF25, KLHL27, C2CD2, VWA1, SLC37A1, ZNF174, SLC16A10, PPP1R9A, TPX2, VPS4A, P3H1, SESTD1, RBL1, CIDEB, BRD7, CCDC74A, GPR27, TLCD3B, USP28, AXIN1, DMTN, KIF18B, PXDN, TRIM69, FAM169A, WNT3, TP53I13, PRIMA1, NOD2, RASGEF1B, BEND7, ERVW-1, CPLANE2, NUF2, TANGO2, TCOF1, TMEM98, GTSE1, ANKRD16, GRPR, AP3M2, TMEM121, MRM1, PTS, EPHA10, PRRT4, ZBTB32, KIAA0319, GAS2L1, NKD1, STK24, CPAMD8, EIF5A2, CAPN15, PLEK2, OAS3, RECQL4, RUNX2, ACTRT3, FCHSD2, SGCB, KIF20A, NCAPG, NPTXR, KIF7, FAXC, TUBB6, RAD51, TRNP1, SMO, PDE12, YPEL1, CDCA4, ZNF511, ZFYVE9, ZDHHC13, ACD, NREP, TIGD5, CENPP, LIPT2, CENPE, CLDN5, DENND10, SMKR1, LPCAT1, NES, KRABD3, MMP11, CXCL16, FAM219A, POU5F1, ATP6V1E2, DNAJC6, ARHGAP22, GNG4, IL22RA1, IL27RA, ATAD5, SIX3, SNX24, CPNE3, KIF23, NAV2, KIF14, PLA2G4E, ARHGAP31, HSPG2, ZNF514, FZD6, CEP19, CBFB, IFT54, EME1, SACK1F, C2orf72, RGPD8, TCTN1, LRP3, MLH3, IRF2, MAP4K1, SLC6A19, CBFA2T3, ARNT2, ECHDC3, ELMOD3, FAS, TWSG1, HIRIP3, KNL1, CD276, RAB39B, DIS3L, TENT4A, MANEAL, C21orf58, KIF24, PBX3, TMEM8B, LNPK, ADCY7, ZNF319, LINGO1, ZNF618, ATP5MC3, CCDC136, MXD3, OSBPL5, ZNF37A, PLK3, ABHD15, CEP78, GAS6, SPTBN5, ERFE, LRRC41, GRAMD1A, TTC12, NEURL1B, WNT7B, BRCA2, IAH1, RDH14, LRFN3, PRRG4, PIGX, CERS1, PKDREJ, TRIM47, ADAP1, TCF19, LTBP1, TNFRSF8, TLCD4, MAP4K4, SBK1, PIM1, MALSU1, SLC22A31, NT5C3B, TOP2A, HAGH, RSPH14, CYFIP2, DNAJB7, GAREM2, SPDL1, ZNF395, SYDE1, CPLANE1, PGBD5, DONSON, STX17, EML1, RNF135, TRPV3, NUAK1, DUSP7, C5, APOBR, CCDC74B, NRF1, MAP3K20, PARP16, SFN, ZNF738, UBXN2A, PPP1R14C, TMEM170B, CDKN2D, FBXO44, IL17D, CNOT6L, FAM78A, RASA3, BUB1, RGS11, NPIPA5, PRELID3A, MID2, CELF4, MBOAT1, LTBP2, FKBP9, JOSD1, CFAP184, PPP1R3F, TRIM49D1, AKIP1, IL17RD, TMEM158, HGSNAT, KIF11, SLC35D1, TSPAN5, TTC36, CDCA7, IQGAP3, FANCA, SLC26A2, SMIM45, NSMCE3, SKA1, LZTS1, SHANK3, NPAS2, CBLN3, SH3GLB2, ABCG1, ICA1L, TNFRSF13C, BAD, RUNX1, CDCA3, SLC24A3, PRIMPOL, ZNF318, TDRD6, TBX2, CCNQ, AMZ2, HDAC4, MACROH2A2, RILPL1, LMF2, INSR, STRADB, RAB11FIP3, RBP7, CELSR2, PLAGL1, LYNX1, CLDN14, DVL3, NPIPA8, GRK1, BRCA1, FANCD2, MREG, TBC1D10C, KLHL5, DPYSL5, CAVIN4, PTGFRN, SHOX2, CFAP20DC, KANK1, BMP8B, ADGRB2, TMPRSS4, HOXC4, TCF7, NMNAT3, NOTUM, CEP112, TMPO, CHST3, TNS2, FBXO5, HOXA13, ZFYVE28, SMOC2, KCNQ4, IDNK, PARP14, FAM20C, SYNM, ZNF66, MX1, MAGEE1, MAN1C1, PTPN9, SKIDA1, PKIA, H3C14, GKAP1, CFAP119, SORBS3, CENPK, TEAD1, ZC3H18, MYBL2, C11orf24, KRCC1, MTERF3, KAZALD1, H6PD, RLN2, UNC119, FAM120C, SDK2, DYNC2I1, CIZ1, RGS12, SNRPA1, RGPD5, PARN, ZNF358, SLC35E4, EIF2AK2, SAMD11, MYBL1, BRME1, ZNF783, ALDH5A1, RTN4R, LRRC45, ARHGAP11A, LIMD2, FOXD2, EDN2, PTPRE, TESK1, TRIP13, LYPD6, NSMAF, ST6GALNAC4, E2F2, SLCO2A1, NEXMIF, SDCCAG8, MSH6, RAD54L, UNG, PLEKHO1, ZKSCAN8, CEBPA, TOR3A, SGO1, SMOX, TMEM179, TBX1, EBF4, SLAIN1, ZFP30, MAPK4, ADRA2C, PDX1, TTC8, ZDHHC20, TSPAN11, WNT10A, SLC45A3, ATP11B, PAQR4, CDSN, EID2B, TEDC2, TACC3, PLK4, BAG3, MAP1A, TGM4, MARVELD1, TMEM117, CCDC177, CNTNAP1, MCM3, CNIH2, TULP1, HTR3A, FURIN, ACADSB, LPGAT1, FAM53A, H2AX, PARP9, ZNF730, MYH10, ZNF639, STIM1, MED30, HOXA4, PEDS1, FBXO41, PDZD4, CENPF, SKP2, SOCS7, SREK1IP1, INPP5F, F2R, LRP11, CARS2, RNF208, APC2, TNFAIP2, NEIL3, IGSF8, NPEPL1, AKAP7, FBXO15, MSI1, FGFR3, GFPT2, SFT2D2, DLAT, CRLF3, ALX4, MFSD11, RDM1, FBLN1, GPR19, RGMA, TLK2, IL12A, MMP25, CUL1, IGF2BP3, E2F1, SEMA4D, CORO2A, SCCPDH, EXD3, CDKN2C, CENPI, CMTM4, ZNF32, CRMP1, DMBX1, CSF1, TSPOAP1, TEX19, APOLD1, DOK1, KLHL22, PAPPA, HROB, ATAD2, CCDC171, RMI2, IDH3A, FGFR2, SIRPB1, VARS2, ELOVL4, NPIPA3, PECR, BLVRA, ASPM, ANKRD13B, UBE2S, KAT6A, CEND1, OGFRL1, KCNJ12, ERO1B, RESF1, FAM13C, GPR161, ZXDA, GPR156, XRCC2, WNK2, LEMD2
Column: supp_gr.228809.117_Supplemental_Table_S4.xlsx-Table_S4A-Unnamed_3
Caption: Supplemental Material

Genes (151): RELB, UPP1, SERPINE2, IFI30, IRF7, DDIT3, DAPP1, TNFAIP3, CYP1B1, H1-3, C3, RND1, ST3GAL1, FOSL1, TMEM156, APOBEC3A, CHAC1, LURAP1L, ARG2, NWD2, PTGR1, C11orf96, MAFK, ISG20, LZTS3, CMKLR2, HERPUD1, KLHDC7B, HMOX1, STRA6, GAB2, RAB24, SDCBP2, C2CD4A, LRRC15, ENTPD8, ATF3, INHBE, ALDH1L2, NIBAN1, ZNF699, IL6R, F8A3, EAF2, SDF2L1, SESN2, LIPG, HSPA5, LMCD1, CCNA1, OSGIN1, MAFF, CXCL8, BDKRB2, TP53INP2, PSAPL1, H4C14, KCP, PDLIM3, COLEC12, FKBP14, GMPR, H2BC17, SLC7A11, GLDN, NPHS1, ASB3, FUT3, SDR16C5, PEAR1, PPP2R5B, LONRF3, RHCG, FKBP11, ALDH3A1, IRAK2, IL32, TRIB3, PTPRH, PLA2G4C, NR4A1, DUSP8, HBEGF, TNF, HYOU1, XKRX, MAPRE2, MAP1B, IL6, ADM2, LVRN, ANGPTL4, LRG1, SIGLEC15, CEBPB, KRT13, BIRC3, SLC6A9, BEST1, ANXA1, DNAJB9, CSRNP1, C1orf116, BHLHA15, GABARAPL1, ASNS, LSMEM2, PPP1R15A, IER3, GDF15, RASD1, SH2D3A, MYO7A, C17orf107, MUC5AC, ABCG2, SLC3A2, GEM, NHLRC4, ITGA10, TMPRSS11E, CPEB3, LIF, SERPINB8, NTNG1, FBXO16, NR1D1, HRK, TRIM29, RGCC, CCNP, CLGN, HIC1, EID3, COL9A3, PTAFR, SELENOK, MAP1LC3B2, RGS16, CREB5, CYP1A1, H3C4, TNFAIP2, FRMD4B, MUC4, ZEB1, SLC7A5, GADD45A, SYNE3, ICAM1, TEX14
Column: supp_gr.228809.117_Supplemental_Table_S4.xlsx-Table_S4B-Supplemental_Table_S4B_Differentially_expressed_genes_upon_ZFX_Knock_down_in_MCF-7
Caption: Supplemental Material

Genes (329): CPQ, NREP, ZNF189, TMEM121, PIGZ, PAX5, GPLD1, ACADSB, EIF2AK4, TBC1D19, RBPMS2, TRDMT1, ZNF354C, AGPAT3, LONRF1, ZNF704, SLC47A1, ZFP30, LRWD1, AMPD3, NPIPA3, ENTREP3, AUTS2, NPIPA7, CDK14, GAREM2, MTERF2, RAI14, RMI2, HERC3, HTRA1, XPA, ELOVL4, OSCP1, ZNF658, RNF180, ARHGEF25, CYFIP2, TSHZ1, GYG2, ZNF624, UBAP1L, SLC9B2, CEP19, KLHDC9, HCN4, PDZD4, CEP112, LRP3, PGBD5, RIPOR1, CPNE3, FAM228B, LAPTM5, PARP3, COCH, TSPAN3, KCNIP3, MAP9, ZNF25, NMNAT3, LRRC41, TRANK1, KLRG2, RBM43, MTERF3, ARAP3, CCSAP, FN3K, NECAB1, ZNF449, FAM169A, IL17RD, DLAT, KBTBD11, NPEPL1, DOCK7, SIMC1, MCOLN3, SKP2, AS3MT, C2orf72, RALGPS1, FAM174A, ADGRA3, ZMYND11, SLC12A8, BNC1, CYP2U1, HOXC8, ULK2, KIF7, ARNT2, LRRK1, RBM41, POMGNT1, TUB, LDLRAD4, MAGEE1, VPS37D, FUCA1, NAE1, EFCAB7, ZNF618, BSN, GOLGA8N, FERMT1, LRRN2, GALNT16, NPIPA8, PELI3, SLC35E4, H6PD, GABBR2, CIBAR1, CAMK1, CFAP97, ZNF532, PXK, SPEF2, PARD3B, PCMTD1, DTD2, SMKR1, L3MBTL3, LRFN3, WNT3, DPYSL5, PTGFRN, COL6A1, HOXA4, C17orf75, CRYZL1, KLHL23, RIMBP3C, CPLANE1, APLP1, MAN2A2, UNC119, ECHDC3, DNM3, DENND1B, TXNRD3, LGR4, ICA1L, EIF5A2, GABRP, ACAT1, APBA2, TMSB15B, ELMOD3, ELFN1, N4BP2L1, ZDHHC20, IL17D, CABLES2, AMZ2, TRAPPC13, PDCD7, PECR, ANKRD52, RAB11FIP5, ADAP2, SOX18, PEDS1, SAMD11, MIMS2, RFXAP, LIMS1, ZNF32, PARP16, NSMAF, CCNQ, FBXO41, NIPSNAP2, SREK1IP1, SIX1, TET1, LRRC75B, FAS, TMEM8B, CAPRIN2, VASH2, RIPPLY3, PXDN, KCNJ3, OGFRL1, ZYG11B, WDR83, RIN3, HOXB7, ABCB10, FAXC, RORA, IFT74, RAB36, MLH3, STX1B, SSH1, GAMT, FBN2, TTC8, HOXA10, PPP1R9A, IFT54, MBTPS2, BIVM, CTSZ, AKAP7, ZNF511, NDFIP1, SF3B1, RPGRIP1L, SELENON, NFATC4, PDE8B, TGM2, STRADB, ZNF514, ZNF275, ZFYVE9, RAB40B, ZNF343, PYGO1, GPR135, VASH1, KCNJ8, RCBTB2, MVB12B, ZXDA, LIMD2, TMOD2, CASKIN1, CDC27, MAGI2, EXOC5, TCTN1, FBXO6, ZNF853, TK2, GFI1, ZNF358, PRKACB, TFDP2, HMCN1, C2CD2, TESK1, GABBR1, IFIT5, B4GALT6, NOX5, ANKRD6, ANKRD13B, TIMM17B, C19orf12, LRRC27, POMGNT2, TAFA5, CFAP91, CELF5, DNAAF4, AMIGO1, ZBED11, FBXO17, FAM20C, FBXO44, EML1, GPR68, SMAD6, NEXMIF, TRIM68, TWSG1, TTC12, ZDHHC11B, VPS54, EIF2AK2, INVS, KCNH2, ME2, SLC4A3, GNAZ, ATP6V0E2, DNAJC25-GNG10, LINGO1, CFAP251, PRDM16, CNOT6L, ELAC1, MGAT5B, IFT57, MOB1A, ZNF354B, IFT70A, ANKRD16, RILPL1, EYA2, CDH18, SLC49A4, CHST3, ARB2A, BEND7, PSG5, TSHZ3, CRTC3, MRPL45, AMER1, MAP6, APCDD1, KCNAB2, ZNF319, GNG4, THSD4, UBE2L6, TCTN2, EID2B, HADH, MECOM, CEP68, SIRPA, DMTN, DIS3L, ZFX, CYP46A1, DTX4, LYRM9, HSD17B12, SEMA3D, RAB11FIP2, AFAP1L2
Column: supp_gr.228809.117_Supplemental_Table_S4.xlsx-Table_S4B-Unnamed_3
Caption: Supplemental Material

Genes (117): AMMECR1, ZNF763, DDIT3, MAG, RND1, OAS1, CPEB2, CCNP, CHAC1, STX11, ZEB1, ARHGAP6, FKBP14, LZTS3, FBXO16, FSIP2, MAP1B, SNTB1, ZNF711, ANGPTL4, SEZ6, NR4A1, ZNF555, CPNE4, H2BC26, C9orf152, PPM1E, GDF15, DNAJB9, SLC1A1, HK2, PLA2G4C, RGS16, ZNF571, SDR16C5, RHCG, MOSPD2, SDCBP2, STRA6, TYW1B, HSPA6, NUPR1, SLC7A5, BHLHA15, EGF, TBC1D3, AKR1B10, DYNC1I1, IRAK2, ATF3, CASS4, DPP4, KIF5A, LTB, CDRT4, PTPRH, SLC6A9, EAF2, TNF, TNFAIP3, ADAMTS9, PPP1R15A, TBC1D8B, IFIT1, IFI6, KLHDC7B, FOSL1, JUN, CYP1B1, C2CD4A, IER3, GPX1, CPEB3, ST3GAL1, OAS2, IFIT2, TNFAIP2, NKX3-1, CALD1, NR4A3, LAMA3, ADD3, INHBE, PTAFR, GEM, ALDH3A1, SLC7A11, SIGLEC15, BIRC3, ITGA10, KRTAP5-1, IL6, RASD1, NMNAT2, DNAH5, ICAM1, HERPUD1, ZNF347, MAFF, PTGR1, BEST1, RELB, PMF1-BGLAP, TCF7, C11orf96, C3, BDKRB2, RAET1L, ACSL4, IRF9, IL6R, ITGAM, CAPN12, ADM2, HMOX1, CYP1A1, NEURL3
Column: supp_gr.228809.117_Supplemental_Table_S4.xlsx-Table_S4C-Supplemental_Table_S4C_Differentially_expressed_genes_upon_ZFX_ZNF711_Both_Knock_down_in_MCF-7
Caption: Supplemental Material

Genes (282): AMZ2, ZFP30, ZNF517, FAM110B, BIVM, KLHDC9, CERS1, MAP6, SPATA18, PPM1M, ODAD1, KCNH2, FAS, VAX2, EID2B, ARHGDIG, CCDC30, CCNQ, C19orf81, NPAS3, LINGO1, TTC8, OSCP1, MAGI2, COPZ2, EVA1B, ICA1L, PRRT4, TESK1, FBXO6, MAPK11, MED28, EXOC5, PARP16, TCTN1, BCL7C, ACAT1, VMO1, ZDHHC20, CASKIN1, TP53I13, ULK2, GJD3, ZNF469, CYP46A1, TRANK1, SHISA8, RBPMS2, TMOD2, WNT5B, ZNF618, SLC25A44, EYA2, PIGZ, HOXA7, SLC4A3, ARNT2, DOK1, HTRA1, ABCB10, STAT5B, EML1, PARD6A, MGAT5B, MAP9, KCNAB2, WDR83, RAB11FIP5, SPACA9, ZNF319, LDB3, CEP112, B4GALT6, VPS37D, SFT2D3, TXNRD3, GPR68, WTIP, TMEM115, PELI3, SKIDA1, XKR8, FBXO44, ENTREP3, FAM20C, ZNF853, DENND6B, RFXAP, DUSP7, SEMA4F, YPEL1, GABBR1, APBA2, ZNF688, GAS6, PAX5, IDNK, HOXA4, H6PD, IRF5, TRPV3, THAP4, GPR143, TMEM121, CYP2U1, ZYG11B, LTBP2, DMTN, CCDC74B, GDF1, CFAP184, KLRG2, JHY, ANKRD16, LRRC10B, MVB12B, PITX1, C19orf12, INSYN1, CYFIP2, APLP1, LKAAEAR1, TMEM129, TAFA5, GFI1, ERP27, PEDS1, FAM228B, GOLGA6A, PEDS1-UBE2V1, SELENON, LRRC27, C2orf72, NIPSNAP2, RSPH1, PALD1, LRRK1, RAB36, ACADSB, MTERF2, ADAP2, KRABD3, NSMAF, BEND7, SLC49A4, AMIGO1, CAMK1, DPYSL4, CAPN15, LIMD2, IFT54, PDZD4, STON1, TTC12, VWA1, TIMM17B, SPEF2, TRNP1, RIPPLY3, FAXC, FSBP, FN3K, TIGD5, TSPAN33, ZFX, N4BP2L1, MAN2A2, FBXW4, TMPRSS6, SREK1IP1, TUSC1, ABCG1, SAT2, CIBAR1, NPEPL1, RIN3, ZNF704, TRIM74, SLC47A1, POMGNT2, ZNF32, RBM41, REEP2, MAGEE1, ARHGEF25, ANKRD52, BAD, ECHDC3, OPLAH, TCTN2, ARAP3, INVS, CRTC3, OAF, RYR1, ZNF189, TMEM62, CCDC74A, AKAP7, ZNF275, GRIN3B, NMNAT3, GPR27, MIEF2, CTSZ, LRRC41, ZNF511, FBXO41, NT5C3B, SLC35E4, CAPRIN2, PLEKHF1, AFAP1L2, MAPK12, CPLANE1, IFIT5, SPSB4, SLC27A5, POMGNT1, GABBR2, SMKR1, SRF, EIF2AK4, TMEM8B, CFAP92, SAMD11, HGH1, PDCD7, KBTBD11, LYRM9, ZNF514, STAT4, CTAGE9, ACTA2, ANKRD13B, STRADB, GSC, LONRF1, THAP3, EPHA10, PSD, CLIP2, CPNE3, NEXMIF, HOXB6, IFT57, WNT3, RMI2, GALNT16, ZDHHC24, KCNJ8, LRRN2, TK2, GNG4, DTX4, FRS3, ADGRB2, PDIA2, PGBD5, PINK1, LRP3, HOXA5, NPIPA1, FURIN, AMER1, ADGRB1, KLHL23, SACK1F, CRYZL1, LRWD1, SYDE1, SOX18, DIS3L, ANK1, NFATC4, GNAZ, SIX1, FBXO17, SKP2, LRRC75B, IFT74, UNC119
Column: supp_gr.228809.117_Supplemental_Table_S4.xlsx-Table_S4C-Unnamed_3
Caption: Supplemental Material

Genes (6): ZNF711, SUMF1, OSMR, MEIS2, RAB8B, SETD7
Column: supp_gr.228809.117_Supplemental_Table_S4.xlsx-Table_S4C-Unnamed_9
Caption: Supplemental Material

Genes (627): ZNF613, GFPT1, SAT1, GEM, HRK, TES, PRDM1, ALDH1L2, EYA3, ISG20, DDX43, XAF1, RRP12, CDC6, IL6, HBEGF, MOB3C, IER5, ARL5B, PDPK1, HCFC2, NFE2L2, TNFAIP3, ZNF614, ZKSCAN5, NFKBIE, MCPH1, ALX4, FOXN2, SLC3A1, SLC7A5, CCDC163, BCL10, ZNF442, OAS3, TTLL7, IGFN1, SDF2L1, CCL2, MEF2B, FICD, FBXW10B, SMOX, SPTY2D1, INHBE, SH2D5, EGR1, BHLHE40, LIPG, CCNP, IFIT3, SDR16C5, LAMA3, ZNF555, LURAP1L, TICAM1, SSR3, EGR4, SERPINE2, H4C5, CYP1B1, LNP1, LMCD1, TGDS, UNKL, MPP3, PEAR1, ZNF274, HDX, DDX60L, ISL2, PTBP2, KDM6B, SRP19, CCN1, CCDC66, GCNT2, CALR, INTS6, PPP1R18, SETX, PYROXD1, PTGR1, TRIM5, EID3, H3C4, IFIT1, ZNF416, EIF2AK3, BIRC3, NFIL3, C1orf54, ASNS, GMPPB, MTO1, SAMD9, ADM, MSANTD3-TMEFF1, CPEB4, CEP95, LYSMD3, FOSL2, ELL3, LAMP3, CREB5, DDR2, SNIP1, SYNE3, BET1, ZNF571, ITGAM, GTPBP2, ING3, MAPK6, NTNG1, TRIB1, ADPRM, TNF, PMAIP1, H2AC15, SEZ6, JUN, ANG, STYK1, STARD4, SLC9D1, ZNF75A, CLK1, RANBP6, SCFD1, CNST, NGFR, BCL3, CREB3L2, SLC41A2, STX5, ZNF222, RBM48, LONRF3, ULBP1, CLGN, SEC24D, TECPR1, ZNF70, RGS20, MYSM1, TGIF1, AJUBA, RASSF1, CIART, ZNF165, NIBAN1, RGPD1, HK2, KIAA0319, PDIA4, TNFRSF11B, ICAM1, HELB, ZRANB1, MSTO1, POMZP3, RASD1, TARS1, HSPA13, KIN, PER1, PMF1-BGLAP, NFKB2, HSPA5, NR1D1, ZNF841, RIT1, SLC10A7, INO80, EGR2, STRN3, RNF111, ITPKC, NCOA7, DCUN1D3, ESCO1, NPIPB7, EAF2, LZTFL1, SLC7A11, HBP1, MAFF, UBC, NEURL3, SLC30A7, SLC51A, TAF4B, AHR, H2AC7, MX1, REL, SLC1A4, SLC12A4, GPATCH11, TRIM16, GCLM, IL32, CEBPB, CSRNP1, CCNYL1, PTPRH, TRIM29, KLF6, AAK1, PNRC1, DAPP1, VEGFA, SGPP2, TP53INP2, NRBF2, TUBE1, GADD45B, ZBTB43, H2BC17, STX1A, MEF2D, IKZF5, UTP15, TBC1D8B, CDRT4, IZUMO1, DUSP1, ZBTB21, NHSL2, SNX16, MIS12, TLR6, ERRFI1, OAS2, BTN3A1, PCDH19, H1-4, BHLHA15, SNAI1, GADD45A, TMEM39A, SPDYE9, RGPD2, AMER2, ALDH3A1, H4C15, HMOX1, MANF, DCP1A, KLF2, PLAU, EGF, SERPINB8, KCNV1, KLHDC7B, MXD1, UFM1, LINS1, STX11, ATF3, IMPA1, STX3, SLC33A1, HIVEP2, LARP1B, DNAJC2, ALG2, ZNF460, RAB9A, FBXO30, FKBP11, CCNA1, TEX14, KLHL15, THAP1, SIRT1, TVP23C, FLRT3, BLTP3B, RDH16, CCDC88A, DNAJB4, CD22, CSGALNACT2, ABCC2, TNFAIP2, SDE2, RNFT1, EOMES, PPM1E, MBNL2, TVP23B, GPR75-ASB3, ADM2, ZNF235, CXCL8, NR4A2, KCND1, KRTAP5-2, ANKRD1, TBX3, DRC2, GORAB, NFXL1, UPP1, ZFP36L1, DNAJB9, GPHRA, BLZF1, ZSCAN31, BRSK1, EFNA1, RIOK3, IRF7, HERPUD1, MED13L, PGM3, MAFK, CHD2, FBN1, DLX2, AREG, TMEM106A, IFIT2, CRELD2, NUPR1, ZNF791, LSMEM1, FKBP14, C1GALT1, FOSL1, CCDC7, PGM2L1, NEK1, YIPF5, DUSP8, TAP1, ITGA10, TLCD2, CREBRF, IRF9, SDCBP2, ARFGAP3, IGFL1, ZRSR2, DDX60, PARP12, NR4A1, MYO7A, LRIF1, C16orf46, CCDC174, SAMD4A, ZNF93, GOSR2, SYNJ1, MGAT2, ZNF697, NEDD4L, HYOU1, ZCCHC8, DUSP10, CD83, POU2F2, ZNF844, CSF1, CLCN6, TBC1D3, IER3, BEX5, PTAFR, MAP3K9, SEC11C, MTHFD2, KIF4B, CNOT4, ZSCAN21, MITF, PHLDB2, RSRC2, PALLD, ARID4A, GDF15, TRIB3, PLA2G4C, LIG4, OASL, H3C6, AEN, RND1, GBP2, TXNIP, SPAG9, PDE10A, LTB, ZNF10, RAB39B, GOLGA4, RHOV, DNAJB11, TTC33, PHF21B, ZEB1, TCIM, KLF10, HIVEP1, MOSPD2, DYNC1I1, ERO1B, FTH1, ZNF699, USP43, HMGCS1, ZMYM5, CDR2, ZNF331, H1-3, ZBTB10, HSPA6, AARS1, STK38L, PARP9, CPEB2, CLIP4, EGR3, RRBP1, FGD6, FNDC3B, ZNF184, ZC3H12C, JMJD6, PARM1, DNAH5, RHCG, GADD45G, ADAMTS9, BEST1, PIGA, SLC17A9, MAFG, ODR4, CYLD, FBXO32, SESN2, IRF1, EDN1, DDIT3, NR4A3, ABCG2, RELB, SLCO5A1, ZC3H7A, NCR3LG1, IL6ST, SPRY4, SEC24A, IRAK2, CAP2, AMPD1, SLC2A6, SQSTM1, IFI27, GAB2, H4C14, UNC13A, SNTB1, TRIM36, TIPARP, C2CD4A, TAF1D, CLDN1, ULBP2, OVGP1, ZNF233, ZFP36, PINLYP, MAP1B, STK40, UCN3, USP53, THAP2, TSC22D2, CWC22, BDKRB2, IFIH1, SERP1, KLHL28, SMOC1, SELENOS, GALK2, AKR1B10, CCDC186, AKR1C1, MAP1LC3B, ANXA1, DDIT4, FBXO48, CRELD1, TRAF1, C3, PNPLA8, TYW1B, NTN4, HES1, GABARAPL1, PP2D1, ATF7IP2, R3HCC1L, ITCH, MAG, ZNF550, ADAMTSL1, RBM7, ZNF654, RIOK2, NAB1, RGS16, RBM24, LCN2, PELI1, CPNE4, BRAF, CPEB1, CHAC1, RND3, SYVN1, CEBPG, FBXO16, TCEANC, YARS1, XPOT, FOSB, CLK4, CCDC17, STRA6, NOCT, PPP1R15A, ERN1, IFI6, ATF2, COXFA4L3, CYP1A1, RIGI, OPTN, COG3, C6orf132, TSPYL2, H2BC26, WARS1, WIPI1, MCAM, OAS1, HSP90B1, POC5, HSD17B7, FERRY3, UVRAG, USP2, ZFC3H1, NFKBIA, KRT17, BEX2, PYGM, KRT16, DNAJC3, ZNF773, NSUN6, CD55, SLC6A9, CTTNBP2NL, ETS2, DUSP16, NFAT5, C11orf96, DTX3L, GPCPD1, MX2, APOL6, IFRD1, SLC3A2, SHLD3, SLC39A14, HOXB9, RLF, CDADC1, OSGIN1, LAMC2, TAF1A, ZNF529, REC8, TIAM2, IL6R, NUAK2, RAET1L, KMO, PER2, ESF1, PAPOLG, COQ10B, LRRC8B, TGM1, LVRN, KBTBD8, FRMD4B, ZNF227, LIF, C17orf107, CPEB3, ARMCX3, SRGAP2C, ZNF674, NKX3-1, NABP1, POLR3B, RAB24, ELL2, KRTAP5-1, SELENOK, SYT13, TXNRD1, GOLPH3L, NUCB2, KDM3A, ANGPTL4, KIF5A, GULP1
Column: supp_gr.228809.117_Supplemental_Table_S4.xlsx-Table_S4C-Unnamed_12
Caption: Supplemental Material

Paper: PMC5848610 (part 1 of 3)
